Source: Rummagene, which extracts columns of genes from supplementary tables. Genes are given as human symbols even where the study used another organism, and not in the table's order.

Genes (142): ABCF2, AIM2, APOBEC3F, CGAS, CREB3, DDX60, DTX3L, EFTUD2, EIF2AK4, EPCAM, FGFR1, FOXP3, G6PD, GATA3, IFNGR2, IL10, IL10RA, IL10RB, IL11, IL11RA, IL12A, IL12B, IL12RB1, IL12RB2, IL13, IL13RA1, IL13RA2, IL15, IL15RA, IL16, IL17A, IL17B, IL17C, IL17D, IL17F, IL17RA, IL17RB, IL17RC, IL17RD, IL17RE, IL17REL, IL18, IL18BP, IL18R1, IL18RAP, IL19, IL1A, IL1B, IL1R1, IL1R2, IL1RAP, IL1RAPL1, IL1RAPL2, IL1RN, IL2, IL20RA, IL20RB, IL21R, IL22, IL22RA1, IL22RA2, IL23A, IL23R, IL24, IL25, IL26, IL27, IL27RA, IL2RA, IL2RB, IL31, IL31RA, IL33, IL33R, IL34, IL36A, IL36B, IL36G, IL36R, IL36RN, IL37, IL4, IL4I1, IL4R, IL5, IL6, IL6R, IL6ST, IL7, IL7R, IL9, IL9R, ILF2, ILF3, IRAK1, IRAK1BP1, IRAK2, IRAK3, IRAK4, IRGM, JUN, LCN2, LDHA, LHFPL6, LIF, MAVS, MKI67, MPDZ, MUC2, NFATC1, NFIL3, NFKB1, NOB1, NOD2, NOTCH2, NOX1, OAS1, OLFML1, PARP9, PFAS, PIKFYVE, PPBP, PRPF19, RELA, RIGI, RORC, SETX, SIN3A, SMAD2, SON, STAT1, STAT6, STING1, TAF1, TBX21, TGFB1, TGFBR3, TJP1, TRAF3IP2, TRIM44, TRIM6, ZKSCAN8
Column: KGMI_A_2334970_SM5063.xlsx-Sheet1-Supplementary_Table_2_Defferentially_expressed_genes_DEGs_post_SARS-CoV-2_infection

Paper: PMC10989708
